Gene lists read by software from the paper's tables and supplementary files (Rummagene). Names were converted to human gene symbols, whatever the organism studied; row order is not kept.

Genes (15): ANKRD1 ATF3 CCN1 EVX1 FLRT3 GPT IRX4 PMEPA1 PMP22 RAB10 RAB15 SERPINA5 SLC22A3 SLC38A1 TNFRSF12A
Column: 12931_2014_Article_139.nxml--Unnamed_1
Caption: Eleven genes (CDKN1A, CEBPA, CYR61, EFCAB**7**)  qPCR Validation of microarray experimentCDKN1ACEBPACYR61EFCAB7EGR1HMOX1PFP <0.005, FC −2.26 COPDN vs CPDE11SAA1PFP <0.005, FC 10.1 COPDN vs CSLC22A3PFP <0.005, FC 4.62 COPDL vs CSLC38A1SLC43A2

Genes (10): CCN1 CDKN1A CEBPA EFCAB7 EGR1 HMOX1 SAA1 SLC22A3 SLC38A1 SLC43A2
Column: 12931_2014_Article_139.nxml--Unnamed_0

Paper: PMC4333166
